Paper: PMC12798751
Source: Rummagene, which extracts columns of genes from supplementary tables. Genes are given as human symbols even where the study used another organism, and not in the table's order.

Column: iovs-67-1-14_s004.xlsx-Overlap_of_3subtypes_rosacea-Genes_regulated_Only_in_subtype-_Phymatous_rosacea_PhR
Genes (100): ACADM, ACKR4, ADAMTS18, ADAMTS5, ADGRD1, ADH1B, ADIPOQ, AKAP19, ALAS1, ANGPTL7, ANKRD50, ASPA, BAG2, CCDC80, CDH19, CEACAM1, COL6A5, CRNN, CTH, DUSP6, DYNC1I1, EGFL6, ENTREP1, EPB41L4B, EPCAM, ESRRG, FABP6, FBLN1, FGF13, FMO3, FRMD3, GABRP, GALNT16, GPM6A, GRB14, GREM2, GSTT2, HBB, HOXA1, HSD11B2, IDH1, IGFBP5, IGLL5, KNSTRN, KRT33A, KRTAP9-3, KRTAP9-9, LGR5, LIMCH1, LRRC2, LY6E, MC5R, MECR, MELTF, MMP28, MMP7, MSMO1, MUC7, MYH11, MYRFL, MZB1, NCALD, NQO1, NRTN, OTUB2, PAPLN, PDGFC, PDGFRL, PGCKA1, PLAC9, PLIN1, PLN, PPP2R2C, RBP4, REEP6, ROPN1B, SCG2, SCN7A, SGCE, SGK2, SKAP2, SLC12A2, SLC8A1, SLITRK6, SOX7, SOX8, SRD5A3, SRXN1, SYNM, TENT5A, TGFBI, TM7SF2, TNMD, TPM2, UBE2S, ULK4, WFDC3, ZFPM2, ZNF256, ZNF703

Column: iovs-67-1-14_s004.xlsx-Overlap_of_3subtypes_rosacea-Genes_regulated_Only_in_subtype-_Erythematotelangiectatic_rosacea_ETR
Genes (49): ABCA13, ACTA1, ADRB1, AGPAT3, BEAN1, C19orf33, COL3A1, CTSV, CYFIP2, DAPK2, DNAH8, EML6, FOXC1, KLHL41, KRT25, KRT27, KRT71, KRT75, KRTAP1-3, KRTAP1-5, KRTAP19-1, KRTAP19-3, KRTAP7-1, KRTAP8-1, MERTK, MYH2, MYL1, NANOS1, NR2E1, PIK3R3, PITX2, PLAAT3, POU3F3, PRR9, PTGS2, SERPINE2, SERTM1, SLC25A33, SLC30A10, SLITRK4, SMPX, SPARC, SRPX2, STMN2, TCHH, TDRD12, TRIM55, TSPAN6, TTN

Column: iovs-67-1-14_s004.xlsx-Overlap_of_3subtypes_rosacea-Genes_regulated_Only_in_subtype-_Papulopustular_rosacea_PRR
Genes (219): ADAM19, ADGRF4, ALOX5AP, ANG, APOBEC3B, APOL1, APOL3, APOL6, ARHGAP25, ARHGAP9, BATF, BCL2A1, BIN2, BIRC3, BTBD16, C1QA, C1QC, C1orf162, C3AR1, C5orf46, CARD6, CARHSP1, CCL2, CCL8, CCN5, CCNB1, CCR1, CD14, CD163, CD177, CD1B, CD28, CD52, CD69, CD83, CD84, CD96, CH25H, CHIT1, CHST11, CLEC10A, CLEC12B, CORO1A, CRTAM, CSF2RA, CSF2RB, CST7, CTSS, CXCL1, CXCL2, CXCL5, CXCR6, CYBA, CYBRD1, CYP27B1, CYP2J2, CYP39A1, CYP3A5, CYP4B1, CYTIP, DIRAS2, DMXL2, DNASE1L3, DOCK2, DOCK8, DPP6, EDIL3, EOMES, EVI2A, EVI2B, F3, FCER1G, FCGR2A, FCN1, FERMT3, FGR, FPR1, FPR3, GAN, GATA3, GBP1, GBP4, GBP5, GPR171, GPR18, GPR183, GPR84, GRIN2A, GZMH, HAS3, HAVCR2, HCK, HERC6, HLA-DMA, HLA-DQB1, HLA-DRA, HS3ST3A1, HS3ST6, HTR3A, ICAM1, ICOS, IDO1, IFI44L, IFIT3, IFITM1, IFNG, IL10RA, IL12RB1, IL12RB2, IL15, IL21R, IL32, IL4I1, IL4R, INSYN1, IRAK3, IRF1, IRF7, ISG15, ISG20, ITGB2, JAK3, JAML, KANSL1L, KMO, KY, LAMP3, LAMTOR4, LAPTM5, LCP1, LCP2, LGALS2, LPXN, LRP4, LRP8, LY96, LYN, MATCAP2, MCOLN2, MICB, MNDA, MS4A4A, MS4A6A, NABP1, NAMPT, NAP1L3, NCOR2, NKG7, OASL, PAPSS2, PARP14, PARP9, PDGFD, PIK3AP1, PITPNM3, PLA1A, PLA2G2A, PLAAT1, PLAAT4, PLAT, PLAUR, PLEK, PLSCR1, PLXNA2, PNP, PRKCQ, PSMB10, PSMB9, PTAFR, PTPN22, PVRIG, PYHIN1, RAB3B, RASSF4, RASSF6, RCSD1, RGS1, RGS18, RNASE4, RNASE6, RORA, RSAD2, SAMD9, SERPINA1, SFMBT2, SLC1A6, SLC2A3, SLC7A7, SLCO2B1, SNTB1, SNX20, SOCS3, SOST, SPOCK2, SRGN, ST8SIA4, STAR, STAT1, STXBP6, TACC2, TAGAP, TFEC, TIGAR, TLR1, TMC5, TMC8, TMEM176B, TNFRSF1B, TNFSF13B, TNFSF8, TNNC1, UBE2L6, UCP2, UPP1, WARS1, XAF1, XG, ZC3H12D, ZNF404

Column: iovs-67-1-14_s004.xlsx-Overlap_of_3subtypes_rosacea-Genes_regulated_commonly_in_PhR_AND_ETR_AND_PRR
Genes (223): ACADL, ACKR3, ACP3, ACSL5, ACSM3, ACTG2, ADAMDEC1, ADAMTS15, ADAMTSL3, ADGRL3, ADH6, ADRB2, AGR3, AGTR1, AHNAK2, AIM2, AKR1B10, ALDH1A1, ALDH1A3, ALOX15B, APOC1, AREG, ARG2, ATP12A, ATP6V1C2, AWAT1, BCL2L10, BMP2, BTC, C14orf132, C1QB, C1QTNF3, C9orf152, CALHM6, CCL18, CCL19, CCL20, CCL27, CCL5, CCR5, CD2, CD200, CD36, CD3D, CD3G, CD48, CDHR1, CEACAM7, CFAP251, CFB, CHI3L1, CHI3L2, CHL1, CHP2, CHRNA9, CIDEA, CLDN23, CLEC7A, CNKSR2, CRIP1, CUX2, CXCL10, CXCL11, CXCL13, CXCL9, CXCR4, CYP4F2, CYP4F8, DCD, DHRS9, DIO2, DNAH17, DRC9, DUSP1, EN1, ENPP5, EPHB1, EPSTI1, EXPH5, FBP1, FGFBP2, FOS, FOXE1, FOXP2, FYB1, FZD5, GATA6, GDA, GIPC2, GJB2, GLDC, GPT2, GPX3, GUCY1A2, GZMA, GZMB, GZMK, HCLS1, HOXA5, HOXA7, HOXB3, HOXC10, HOXC6, HOXC9, HPSE, HSD17B2, HSPA2, ID4, IFI27, IL20RB, IL26, IL37, IL7R, ITK, JCHAIN, KCNJ13, KCNJ15, KLHDC7B, KLK10, KLK13, KLK6, KLRB1, KPLCE, KRT16, KRT6A, KRT77, KYNU, LAMB4, LCE3D, LCN2, LIPG, LRFN5, LRG1, LTB, LTF, LYZ, MFAP5, MFSD2A, MGST1, MMP12, MMP9, MOXD1, NHLH2, PCDH7, PCOLCE2, PCP4, PCP4L1, PEG3, PGD, PI3, PLA2G7, PLIN5, PLLP, PNLDC1, PNLIPRP3, POSTN, PRR15L, PTGDS, PTPN21, PTPRC, RARRES1, RIPOR3, RTP4, S100A12, S100A7, S100A7A, S100A8, S100A9, SAMSN1, SCARA5, SCGB1D2, SCGB2A2, SERPINA12, SERPINA3, SERPINB3, SERPINB4, SIK1, SLAMF7, SLC12A8, SLC14A1, SLC15A1, SLC22A15, SLC25A18, SLC38A4, SLC51A, SLC60A1, SLC6A14, SLCO4C1, SNX10, SOX5, SOX6, SP8, SPINK1, SPP1, SPRR1A, SPRR1B, SPRR2B, SPRR2G, SPRR3, SRGAP2C, SUSD4, TAC1, TCN1, TENT5C, TF, THEMIS, TLR2, TMEM213, TMPRSS11E, TPPP3, TRAT1, TSPAN8, TYMP, UBR4, UPK1A, VCAM1, VNN1, WDR72, WFDC12, WIF1, WNT2B, XDH, XK
